Paper: PMC7960640
Source: Rummagene, which extracts columns of genes from supplementary tables. Genes are given as human symbols even where the study used another organism, and not in the table's order.

Column: main.nxml--RTK
Caption: investigate GPCR or RTK oligomerisation in real time (reviewed in Ref. [31], summarised in **Table 1**)  Summary of GPCR/RTK complexes detected using fluorescence- or luminescence-based techniquesFGFR1IGF-1RIREGFRVEGFR2HER2
Genes (5): EGFR, ERBB2, FGFR1, INSR, KDR
